Source: Rummagene, which extracts columns of genes from supplementary tables. Genes are given as human symbols even where the study used another organism, and not in the table's order.

Genes (40): CALML4, CALU, CAMK1D, CARD16, CCDC106, CCNG2, CD44, CD9, CDKN1B, CENPF, CENPK, CEP41, CHRDL1, CISD2, CNTLN, COA1, COL1A1, COX7C, CPA4, CPS1, DCC, DDHD2, DIS3, DNAJC10, EFEMP1, EIF3F, EIF4E2, ELP2, EMSY, ENPP4, ENPP5, EPHA3, EPS15L1, ERGIC2, ESYT2, F2R, F2RL1, F2RL2, FAM162A, FHIP1A
Column: 12964_2024_1645_MOESM2_ESM.pdf-1-CALML4

Genes (33): CYRIB, FBN1, FBXO9, FKBP14, FKBP7, FN1, FOXD2, FOXL1, FSD1L, FZD1, GMDS, GNB5, GOSR2, GRAMD1C, GSPT1, H3C2, HAUS5, HELLS, HNRNPU, HORMAD2, HSPA5, ICE2, IDS, IFI6, IGFBP3, IST1, ITGA3, ITGA4, KBTBD7, MIGA1, MINDY1, TENT5A, TENT5C
Column: 12964_2024_1645_MOESM2_ESM.pdf-2-FAM168A

Genes (33): DELE1, IGSF9B, JCAD, KBTBD7, KDSR, KIN, KLHL24, LBR, LIFR, LIMA1, LMO2, LRP11, LYRM7, MAPKAPK5, MCM9, MED14, MEST, MRPL19, MRPL42, MSMO1, MYO1D, N4BP2L2, NCAPD2, NDRG1, NFATC2IP, NFIB, NPHP3, NR2C1, NR2F1, NT5DC1, NUB1, NUDCD1, OLFML2A
Column: 12964_2024_1645_MOESM2_ESM.pdf-3-KBTBD7

Genes (35): PAK1, PCDHB14, PCDHB16, PCM1, PCMTD1, PCSK7, PDIA3, PDK1, PFKFB4, PGK1, PIK3C3, PKM, POLI, PPFIA4, PPL, PPP1CB, PRKAA1, PRKAA2, PRR5L, PTPN3, RBBP4, RBM15, RNASE4, RNF145, RPP30, RSKR, RSRP1, RUFY2, SAMD9, SAMHD1, SCD, SEC24D, SEC62, SEC63, SFPQ
Column: 12964_2024_1645_MOESM2_ESM.pdf-4-PAFAH1B1

Genes (36): AFG2A, MTCL2, SLC16A3, SLC25A36, SLC2A1, SLC2A3, SLC30A5, SLC44A1, SMAD4, SMC6, SMCHD1, SMYD2, SNAP25, SNAPC3, SNRPA1, SNX1, SNX2, SPG7, SREK1, SRSF11, SSBP2, SSR1, STARD4, STRBP, STRN, SYNE2, TAF9B, TBC1D8B, TBL1XR1, TIA1, TIMP2, TIMP3, TLCD4, TM7SF3, TMEM170B, TMEM237
Column: 12964_2024_1645_MOESM2_ESM.pdf-5-SGOL1

Genes (22): TMEM67, TNC, TNNI3K, TNRC6B, TOR1AIP2, TPD52, TRIP11, TXNL1, UACA, UGGT2, USP9X, VPS13A, VPS41, WSB1, XK, ZC3H14, ZC3H7B, ZNF292, ZNF395, ZNF432, ZNF84, ZP1
Column: 12964_2024_1645_MOESM2_ESM.pdf-6-TMEM56

Genes (21): ABCA5, ABCC9, ABHD2, ADPRM, AHRR, ALOXE3, AP1S2, AP5Z1, APBB2, ARAP2, ARMCX5, ARRDC4, ATF3, ATF7IP, AVL9, BAMBI, BEST1, BEX1, BIRC3, BMAL1, GRK3
Column: 12964_2024_1645_MOESM2_ESM.pdf-8-Unnamed_0

Genes (37): AOPEP, BPIFC, BRAF, C11orf96, C3, CADM1, CCDC50, CCSER2, CD82, CEMIP, CGGBP1, CH25H, CHAC1, CHST11, CLDN1, COL21A1, CPD, CSF3, CTH, CXCL1, CXCL2, CXCL3, CXCL5, CXCL8, CYLD, CYP1A1, DAPK3, DCN, DDIT3, DESI1, DGKI, DHRS2, DNAJB1, DTX4, KICS2, SPRING1, TCIM
Column: 12964_2024_1645_MOESM2_ESM.pdf-9-BMPR1B

Genes (28): ERN1, ETS2, ETV7, FAM107B, FAM110B, FAM168B, FDCSP, FGF18, FGF2, FIBIN, FILIP1L, G0S2, GADD45A, GADD45B, GADD45G, GATA3, GLS, GPATCH2, GTPBP2, GULP1, H2AC6, H2BC5, H4C8, HDAC9, HECW2, HES1, HLF, HMOX1
Column: 12964_2024_1645_MOESM2_ESM.pdf-10-ELL2

Genes (26): HSPA6, HSPBAP1, HSPH1, IDS, IL1A, IL1B, IL31RA, IL33R, IL6, INHBE, INPP4B, INSC, IRF1, ITCH, ITK, JDP2, JMY, KCP, KITLG, KLF10, KLHL24, LAMC1, LATS2, LIF, LONRF3, LRRN3
Column: 12964_2024_1645_MOESM2_ESM.pdf-11-HSPA6

Genes (34): MAFF, MAP3K14, MIB2, MKLN1, MMP1, MMP19, MOV10L1, MPP4, MROH1, MSC, MXD1, MYOT, NCOA7, NEDD4L, NEURL3, NFIL3, NFKBIA, NFKBIE, NFKBIZ, NGF, NR2C2, NRG1, NRP2, NSUN4, PAX8, PDE1A, PINLYP, PITPNC1, PLA2G4C, PLAU, PLD6, PLK2, PMAIP1, PMEPA1
Column: 12964_2024_1645_MOESM2_ESM.pdf-12-LUM

Genes (31): PPARD, PPIF, PPP1R15A, PPP4R4, PTGS2, PTPN22, PTX3, RAB43, RAB8B, RAD54B, RELB, RGMB, RIPK2, RND1, RORA, RRAD, RSPO3, RYBP, SAT1, SCG2, SCG5, SEL1L, SERPINB2, SERPIND1, SESN2, SGPL1, SIK3, SLC16A6, SLC22A4, SLC30A1, SLC3A2
Column: 12964_2024_1645_MOESM2_ESM.pdf-13-POLH

Genes (34): FYRD1, SLC7A11, SLFN5, SLIT2, SMG7, SNAPC1, SPDYE1, SPX, SRPX2, ST3GAL1, STAU2, STC2, SULT1C2, SYNE1, TARS1, TCF25, TFPI2, TGM2, THBS1, TIAM2, TIPARP, TKT, TKTL1, TMEM156, TMEM200A, TNFAIP3, TNFRSF10B, TNFRSF10D, TNFRSF9, TNIP3, TRIB3, TSGA10, TTC29, TUFT1
Column: 12964_2024_1645_MOESM2_ESM.pdf-14-SLC41A2

Genes (7): UBE2H, USP36, VDR, YKT6, ZC3H6, ZNF554, ZNF697
Column: 12964_2024_1645_MOESM2_ESM.pdf-15-TXNL4B

Genes (459): ABCA5, ABCC9, ABHD2, ACER3, ACSL4, ACTL6A, ADAM22, ADPRM, AFG2A, AGBL3, AGO3, AHDC1, AHRR, AK4, AKR1C3, ALDOC, ALG10B, ALOXE3, ANAPC5, ANKH, ANKRD36B, ANKRD44, ANP32A, AOPEP, AP1S2, AP5Z1, APBB2, ARAF, ARAP2, ARHGAP11A, ARHGAP26, ARHGEF26, ARLN, ARMCX5, ARRDC3, ARRDC4, ARSJ, ATF3, ATF7IP, ATL2, ATP8B1, ATXN3, AVL9, B3GALNT1, BACE2, BAMBI, BCAR1, BEST1, BEX1, BIRC3, BMAL1, BMPR1B, BNC2, BPIFC, BRAF, BTRC, BUB3, C11orf96, C2orf68, C3, C5orf24, CA9, CADM1, CALML4, CALU, CAMK1D, CARD16, CCDC106, CCDC50, CCNG2, CCSER2, CD44, CD82, CD9, CDKN1B, CEMIP, CENPF, CENPK, CEP41, CGGBP1, CH25H, CHAC1, CHRDL1, CHST11, CISD2, CLDN1, CNTLN, COA1, COL1A1, COL21A1, COX7C, CPA4, CPD, CPS1, CSF3, CTH, CXCL1, CXCL2, CXCL3, CXCL5, CXCL8, CYLD, CYP1A1, CYRIB, DAPK3, DCC, DCN, DDHD2, DDIT3, DELE1, DEPP1, DESI1, DGKI, DHRS2, DIS3, DNAJB1, DNAJC10, DTX4, EFEMP1, EIF3F, EIF4E2, ELL2, ELP2, EMSY, ENPP4, ENPP5, EPHA3, EPS15L1, ERGIC2, ERN1, ESYT2, ETS2, ETV7, F2R, F2RL1, F2RL2, FAM107B, FAM110B, FAM162A, FAM168A, FAM168B, FBN1, FBXO9, FDCSP, FGF18, FGF2, FHIP1A, FIBIN, FILIP1L, FKBP14, FKBP7, FN1, FOXD2, FOXL1, FSD1L, FYRD1, FZD1, G0S2, GADD45A, GADD45B, GADD45G, GATA3, GLS, GMDS, GNB5, GOSR2, GPATCH2, GRAMD1C, GRK3, GSPT1, GTPBP2, GULP1, H2AC6, H2BC5, H3C2, H4C8, HAUS5, HDAC9, HECW2, HELLS, HES1, HLF, HMOX1, HNRNPU, HORMAD2, HSPA5, HSPA6, HSPBAP1, HSPH1, ICE2, IDS, IFI6, IGFBP3, IGSF9B, IL1A, IL1B, IL31RA, IL33R, IL6, INHBE, INPP4B, INSC, IRF1, IST1, ITCH, ITGA3, ITGA4, ITK, JCAD, JDP2, JMY, KBTBD7, KCP, KDSR, KICS2, KIN, KITLG, KLF10, KLHL24, LAMC1, LATS2, LBR, LIF, LIFR, LIMA1, LMO2, LONRF3, LRP11, LRRN3, LUM, LYRM7, MAFF, MAP3K14, MAPKAPK5, MCM9, MED14, MEST, MIB2, MIGA1, MINDY1, MKLN1, MMP1, MMP19, MOV10L1, MPP4, MROH1, MRPL19, MRPL42, MSC, MSMO1, MTCL2, MXD1, MYO1D, MYOT, N4BP2L2, NCAPD2, NCOA7, NDRG1, NEDD4L, NEURL3, NFATC2IP, NFIB, NFIL3, NFKBIA, NFKBIE, NFKBIZ, NGF, NPHP3, NR2C1, NR2C2, NR2F1, NRG1, NRP2, NSUN4, NT5DC1, NUB1, NUDCD1, OLFML2A, PAFAH1B1, PAK1, PAX8, PCDHB14, PCDHB16, PCM1, PCMTD1, PCSK7, PDE1A, PDIA3, PDK1, PFKFB4, PGK1, PIK3C3, PINLYP, PITPNC1, PKM, PLA2G4C, PLAU, PLD6, PLK2, PMAIP1, PMEPA1, POLH, POLI, PPARD, PPFIA4, PPIF, PPL, PPP1CB, PPP1R15A, PPP4R4, PRKAA1, PRKAA2, PRR5L, PTGS2, PTPN22, PTPN3, PTX3, RAB43, RAB8B, RAD54B, RBBP4, RBM15, RELB, RGMB, RIPK2, RNASE4, RND1, RNF145, RORA, RPP30, RRAD, RSKR, RSPO3, RSRP1, RUFY2, RYBP, SAMD9, SAMHD1, SAT1, SCD, SCG2, SCG5, SEC24D, SEC62, SEC63, SEL1L, SERPINB2, SERPIND1, SESN2, SFPQ, SGO1, SGPL1, SIK3, SLC16A3, SLC16A6, SLC22A4, SLC25A36, SLC2A1, SLC2A3, SLC30A1, SLC30A5, SLC3A2, SLC41A2, SLC44A1, SLC7A11, SLFN5, SLIT2, SMAD4, SMC6, SMCHD1, SMG7, SMYD2, SNAP25, SNAPC1, SNAPC3, SNRPA1, SNX1, SNX2, SPDYE1, SPG7, SPRING1, SPX, SREK1, SRPX2, SRSF11, SSBP2, SSR1, ST3GAL1, STARD4, STAU2, STC2, STRBP, STRN, SULT1C2, SYNE1, SYNE2, TAF9B, TARS1, TBC1D8B, TBL1XR1, TCF25, TCIM, TENT5A, TENT5C, TFPI2, TGM2, THBS1, TIA1, TIAM2, TIMP2, TIMP3, TIPARP, TKT, TKTL1, TLCD4, TM7SF3, TMEM156, TMEM170B, TMEM200A, TMEM237, TMEM67, TNC, TNFAIP3, TNFRSF10B, TNFRSF10D, TNFRSF9, TNIP3, TNNI3K, TNRC6B, TOR1AIP2, TPD52, TRIB3, TRIP11, TSGA10, TTC29, TUFT1, TXNL1, TXNL4B, UACA, UBE2H, UGGT2, USP36, USP9X, VDR, VPS13A, VPS41, WSB1, XK, YKT6, ZC3H14, ZC3H6, ZC3H7B, ZNF292, ZNF395, ZNF432, ZNF554, ZNF697, ZNF84, ZP1
Column: 12964_2024_1645_MOESM3_ESM.xlsx-shALDOC-Unnamed_12

Paper: PMC11089732
